Paper: PMC5310278 (part 3 of 3)
Source: Rummagene, which extracts columns of genes from supplementary tables. Genes are given as human symbols even where the study used another organism, and not in the table's order.

Column: 12864_2016_3260_MOESM2_ESM.xls-GSE42568_UP_20160519_edited_t-Table_S2_Differentially_expressed_genes_from_ER-positive_breast_cancer_versus_normal_GSE42568
Genes (1216): HYOU1, LYPD3, FUS, EML2, PDCD6, FAAH, ZNF83, LAMA5, GTF3C1, RAB31, GDF15, CLGN, HOOK1, PTP4A3, B4GALT3, RHOD, VAMP1, RAP1GAP, BMPR1B, ETNK1, TCEAL4, EPPK1, ECE2, ZNF444, TMPO, ISYNA1, ELAVL2, TDG, SLC37A1, DDX31, FKBP4, RUVBL2, PMAIP1, PPT1, CA12, MDC1, CD9, RASGRP1, RTL10, ABCG1, PARP12, CYP2R1, PTK2, MZF1, WRNIP1, THSD4, TFAP2C, TP53I11, DNMT3A, RBM4, RRM2, MYBL1, CCNB1, DEF6, RAB40C, ATP1B1, RPS24, CDKN3, E2F8, BUB1B, ITGB8, LMTK2, MAZ, PLEKHF2, EPHB4, CHD8, ARFGEF1, CXCL10, COL1A2, GGA3, RBM14, DTL, KIAA1217, ATP2A2, FASTKD4, TACSTD2, ITGA3, RAB11FIP3, RAB15, FADD, PAFAH1B3, RAE1, MB, ZNF124, GATA2, FEN1, KCNS3, CBX5, PDPK1, CREB3L1, DGKQ, FNBP1L, HACD3, MAP3K9, ZFYVE16, EVL, CXADR, CANT1, RET, SH2D3A, KIF20A, KIF4A, BCAS4, CDC50B, PPP1R13L, CDC25B, NR2F6, SYNGR2, VPS37C, ERBB4, WDR6, BAIAP2, KNTC1, GCAT, TRIM45, MAP3K13, NDUFS8, GCH1, PDIA5, PSD3, KATNIP, APH1A, GALNT2, REEP1, MYO5C, MACROH2A1, PARD6B, TGIF2, PHLDA2, DDX52, KIF5C, RANGAP1, UBE2D3, CEACAM6, RALY, ZFTRAF1, UBE2I, BARD1, IFT122, PSMA5, LMNB1, PTOV1, TRAFD1, PKP4, SLC1A2, STC1, NASP, MICAL2, SLC38A1, APOBEC3B, FOXP1, SORL1, PCBP2, ZNF500, CDCA3, SFI1, PRMT1, ZNF432, MYO6, RPS6KB2, ALDH18A1, ARHGEF2, EZH2, AUTS2, H2BC12, IGFBP2, TBX3, SQLE, ATAD2, SLC2A10, AP1G2, CDCP1, PADI2, KRAS, RACK1, RPL10, BRD3, CIRBP, SRD5A1, ZNF160, DEPDC1, MEN1, EXOC7, SHANK2, AKAP10, TOP2A, TMEM132A, AP1G1, DLG5, PLEKHB1, PRKD2, CCNA2, OAS3, USP34, SHCBP1, DDX11, GPRC5A, FJX1, RGL2, QPRT, PAQR4, VEZF1, SPHK1, PBK, SLC12A7, TSPAN5, RASSF7, RABEP2, TFPT, GDAP1, ANKZF1, SS18L1, CBX2, GSPT1, KCTD3, PAIP1, CKS2, HSPBP1, SERPINA3, CPSF6, DOCK5, YME1L1, SETD1B, CBS, CLBA1, NAT1, SCRIB, NVL, TPM4, APEX2, PILRB, SEMA3F, POLR1C, ASNS, ANKS1B, ENTR1, MLLT11, RACGAP1, HMG20B, ZDHHC13, SFN, CORO2A, PCGF2, COL11A1, ZKSCAN1, EFHC1, ITPR1, RBM12B, RNF40, FUT8, DNAJC7, COL1A1, SLC2A1, TTK, RREB1, TENT2, SLC35E2B, PPFIA1, ITGB6, ANKHD1, RAB27B, MID1, LRBA, FANCG, SLC35H1, EOLA2, ISG20L2, GSTA4, COL10A1, ISG15, MCM2, DIDO1, SP3, PLAAT2, GGT1, CRABP2, NLK, BACE2, PRSS8, CDCA4, ST6GALNAC2, DLG3, NUMA1, ALMS1, CSPP1, DKK3, VPS13B, TELO2, ZNF239, AKAP8L, AP2B1, BSPRY, RPL17, PPAT, DNMT3B, HMGB3, CTBP2, COL16A1, CCNE2, CSAD, SF1, PSME4, DNAJC1, TRIB3, RASAL2, GALNT3, SLC7A11, SMYD3, PRRG4, RAB17, TRIM25, SULF1, NANS, PPFIBP1, RTN4, DNAJC12, SLC67A1, ATP5IF1, NACA, GAA, PHKA1, TIA1, TMED9, LRRC15, PCNX2, TPM3, ENAH, AHCY, COL4A5, MYO10, GATA3, UBE2Z, COL5A1, USP32, ZNF3, MARCKSL1, H2BC5, MYB, VAV2, OVOL1, CD24, SLC1A4, CALD1, CSNK1D, ZNF467, FBXO2, STX6, FXYD3, TNNT1, SOX12, TSLIG3A, ATP13A2, CLMN, NUSAP1, STK32B, CPSF1, POLR2J2, SNRPA1, SLC39A4, NSF, SYT17, CSK, NCOA3, FBXO46, ITGA2, IFT140, SLC12A8, SLC11A2, RAD9A, RORC, HOXC10, ZNF443, SCARB2, FZD3, MLLT3, FLNB, CDH1, PAK6, AMMECR1, RCC1, IFI30, MYH9, MICAL1, ZNF587, LRRFIP1, ZNF281, ZNF552, PERP, WNK1, LRRC1, STIL, TPBG, UCK2, MELK, KIF23, SLC4A8, DNALI1, SH3BP4, IPO9, LRIG2, CACNB3, USP21, INAVA, METRN, TRERF1, PRP4K, CTTN, CLK4, RAI1, TRIM28, ZBTB48, MUC1, LDB1, XPO7, ST14, CNKSR1, FAM234B, CYFIP2, NBEAL2, FANCL, SLC6A6, KCTD5, FARP1, PDK3, RNASEH2A, LIMK2, RMI1, RALGPS2, TIMELESS, S100P, BCCIP, ASB13, CDH3, MORF4L2, PHF20L1, COL8A2, PSRC1, PTPRK, SLC9A1, ELOVL2, WWC3, ETNK2, SSH3, GPR27, TTC22, BICD1, CENPA, NCAPG, ZFAND6, LRPPRC, SETDB1, GOT2, CLK2, TAF4, HDGF, SGPL1, LUC7L, TSPOAP1, LRP2, NPDC1, XBP1, POGZ, NR2F2, H2BC9, SDCCAG8, SYNJ2, MDM4, EEF1A2, MAPT, MST1, MAGED1, EFNA1, WDR46, ZBTB35, BRMS1, SYT12, CD2BP2, RBM8A, ERBB2, PTPA, CD44, ZBTB20, MTA1, TK1, GALNT7, TPD52, IL17RB, CEACAM1, MTHFD2, ZNF217, EHMT2, RBMX, MIF, STRAP, MAD2L1, RAB25, RAMP1, PRLR, MORC2, GNAS, TLE3, EIF2B5, PGGHG, EMP2, RAB26, CTPS2, CCN4, GMDS, BLNK, GTF3A, ANKRD10, ARF3, PRKCZ, BCL2L11, PATJ, CCND1, ATP6V0B, TAGLN2, CELSR2, ANXA9, MAGEF1, C1orf56, PRDX2, UGCG, FGFR3, GLI3, SLC7A1, MXRA5, CDC42SE1, CHD4, CBX4, ADAR, ARFGAP1, ARNT2, P2RX4, GINS2, RPAIN, AGPAT5, SIDT1, BIK, PUS7, GRHL2, C1orf35, BICDL1, TCF20, MED25, PTCD3, RHOT2, GALNT6, FNBP4, IRF7, VARS1, GTF3C4, ABCC3, ELMO3, TMF1, CELSR3, TSPAN1, B3GALNT1, AEBP1, VAMP8, CRIP1, TNK2, RRBP1, PLXNB2, SPDEF, RND1, NBPF10, DSP, PDIA3, SOX4, PFKFB4, VWA1, IRF3, POSTN, GPR39, SEPHS2, POLE, SHROOM2, ALCAM, OGA, BCL3, PRSS23, LRRC8E, HMGA1, SOX9, TMEM134, SETD4, RAF1, SLC12A2, DGCR2, VPS13D, ZNF544, LAPTM4B, MGP, HELLS, KNL1, MMP11, ALDH3B2, RHBDF1, PLS1, UBTF, CDC20, REPS2, STMN3, TRIM36, NFATC2IP, F12, PRKCI, HK1, COL13A1, SEC61A2, MYBL2, ASTN2, CASP2, MLPH, LLGL2, NAV2, TAF1C, FBN2, FGFR4, PTPRJ, SETD5, AR, BUB3, SLC20A1, CHD1L, PATZ1, MDK, RIPK4, EIF2AK3, EPB41L5, VPS37A, ABAT, STAT1, FBXO41, GART, CSNK1A1, CLDN3, EIF2AK1, NME1, VPS37B, MAPKAPK2, VPS8, CEP55, U2AF1, ENC1, MCM4, SLC26A6, PTTG1, TBCD, MYEF2, GRAMD1C, CDS1, SYTL2, CASZ1, TSPAN13, KIAA0319L, EPS8L1, ARPC5L, RAB6A, STX3, KHDC4, PSME2, GINS1, SERPINB6, PRPF19, HDAC1, CDCA8, GALE, DACH1, SIPA1L3, PPP4C, NECTIN2, RGS16, RPL7, RAD51AP1, SPATS2, RUNX1, H3C10, FANCF, AFF4, PLAU, CYP51A1, WDR1, APP, PBX1, ZNF629, AP3D1, SEMA4C, NME3, PRR11, SNRPB, PYCARD, LY6E, PSMB7, HPRT1, CLEC11A, CST6, DDX50, COBL, AGR2, PRR14, ATP1A1, SUZ12, POU2F3, MELTF, PLEKHA6, FOXA1, MPZL1, TRIM14, CLDN7, ASXL1, IMMT, NRIP3, BRD2, ARMC8, KIFC1, ZNF692, MKI67, SHMT2, PTPN1, METTL3, NADSYN1, NHERF1, MMP1, PSD4, ZNF638, RNF43, KRT8, SLC25A15, CXCL11, THBS2, SAMD4B, SAC3D1, TMED3, SMARCA4, TRPM4, MMP13, TACC3, LCMT1, YTHDF1, HIP1R, ZNF263, TNFRSF12A, CTNND1, MAP4K4, ERG28, COG2, ASXL2, POGK, IGF1R, STK4, PPP1R10, TTLL12, TESMIN, ECT2, ROGDI, CBFA2T2, TYMS, TFF3, SINHCAF, PEX11B, PPP1CA, PCYOX1L, POLB, TGOLN2, SPG7, HPN, CENPM, CAND1, ZNF606, PAQR6, IPO4, DUSP4, CLSTN1, SYCP2, EPS8L2, ACTN4, IKBKB, JPT1, CHKA, PRPF38B, PYCR1, PUS1, RBBP6, ASCL2, TENT5C, NSUN6, EXOSC4, TANC2, BCL2L1, DTX3, ZNF764, IRF6, U2AF2, MSX2, EFNA4, PPP1R14B, PIK3C2A, NIPSNAP1, DSG2, DHCR7, ZXDC, PIK3R3, ZNF451, ITPR3, CRIP2, RBBP4, WSB1, MFAP2, FNBP1, TCF3, GRP, SEC14L2, NSUN5, ITGB4, TCIRG1, HSD17B7, ARHGEF10, DUSP5, PLK2, BRWD1, SLC35A2, CKAP4, IQCE, SPP1, GP2, ZNF562, STMN1, TAF15, LEF1, PNN, SDC4, VDR, CEP15, EGLN3, ELAPOR1, THOP1, PYCR3, PPIA, ZNF165, LMO7, DGKE, ADSS2, CELSR1, EP400, THRAP3, GON4L, STARD3, XPO1, POLR2H, HSPA2, CROT, CLDN4, GRB10, SLC16A6, NETO2, EWSR1, DNMT1, SLC7A5, KIF2C, SPINT2, PDLIM5, ARSD, PLXNA1, ZWINT, API5, NUP210, INHBA, RFX5, SYMPK, RNF24, SIRT7, ESPL1, LMNB2, PTPRF, MGAT4A, IGSF3, COL7A1, CFDP1, ADNP, WWC1, BST2, NEK2, SSX2IP, NSD2, ADGRG1, PRPF3, MTG1, KRT19, TOMM34, ZWILCH, LPP, SLC16A3, IFI6, CHD3, KIF11, H2BC12L, GFUS, DDAH1, SRPK1, HS6ST1, CXCR4, XYLT2, STC2, PPIL2, BZW2, CCT3, VGLL4, TMEM97, FAM111A, FUBP1, DIAPH1, ARFIP2, FZD2, RECQL4, RBM25, CAPN1, GALNT10, CHD2, BIRC5, PLP2, INPP4B, COL5A2, NME7, PLAAT4, ISG20, CNTNAP2, USP36, SEC61A1, TMEM41B, POLR3K, GREB1, CSTF3, PLPP2, COMP, IQCK, SRRM2, JUP, TFF1, ANK3, IRX5, TARDBP, YTHDC2, ABCA3, PDZK1IP1, DNAJC9, TNC, ILF3, CPNE1, ATG16L1, OBSL1, AKAP8, CHML, DHCR24, AURKA, MMP9, SYT13, F2RL2, DDR1, RALGPS1, KCNK1, OGT, ZMYM2, DUSP8, TRIO, PPP1R9A, FOXM1, PPM1H, STXBP2, MYO1D, VAV3, ZNF623, CDT1, BANF1, SP110, SMC4, TFAP2A, HMGN1, DENR, MAPK13, SLC35D1, METTL1, HMMR, CDK5RAP3, TAP1, ZNF768, KIF3A, ENTPD6, JARID2, ATP6AP1, H2AC6, SHTN1, SUSD6, DCUN1D1, MAGED2, F11R, VTCN1, FOXK2, S100A14, PIK3R2, CBR4, NONO, E4F1, ZNF682, FDXR, CNNM4, WDR4, UBAP2L, TAPBP, SLC44A4, TUFT1, VANGL1, SCNN1A, BGN, KCTD15, BAMBI, OTUD7B, ZDHHC11, TGFBR1, KIF22, DLG1, ASPM, TRPS1, TIMP1, DSC2, OFD1, SPAG5, FBP1, TRIM26, RPS6KA1, SLC16A5, HES1, TMPRSS3, PIAS3, SUSD4, ST6GALNAC5, PCSK6, F2RL1, OVOL2, CARD10, SORD, TRAF4, PCLAF, C3orf52, GPC1, HSPA1A, CDC7, PLEK2, CTSD, CEACAM5, IER3, TRAK1, ABHD11, LSR, NSUN7, RGS4, AFDN, DDX56, H3C6, PHKG2, RHOH, ENO2, TES, SLC39A6, ERBB3, CALML5, NPAS2, WEE1, ST3GAL1, TIAM1, RARA, RBM15, RAB3D, B3GAT3, UBE2C, EFHD1, PTTG1IP, SMARCC1, GABBR1, H1-0, RHBDD3, AP1M2, TPM1, NKTR, NFKBIE, HERC6, MAP7, TMPRSS2, ZNF207, RAB3GAP2, RAI14, MTUS1, TPX2, SEPTIN9, SPAG1, H2AX, TMC5, PAICS, DCUN1D2, CALU, MICB, C1orf116, MST1R, ELF3, BAG1, NAT10, ABCC5, CBLC, MMP3, H2AC25, SORBS2, SERPINA1, GPR157, PDIA4, PPA2, ABI2, PAK4, EHF, IDH2, MATCAP2, SHB, CAPG, MATN3, EEIG1, LRCH3, CENPF, TSC22D4, GPSM2, HGS, DGKD, NDE1, SEC23B, ENSA, DKC1, LIG3, TBC1D9, TMEM121, ABHD2, RUNX2, GAK, CAMK2N1, PTK6, LSG1, ATP8B1, CCNF, P4HB, ARF1, FN1, PRKRA, CACNA1D, TMED10, CFB, MTF2, LIG1, BCOR, CACNA2D2, RPL37A, GSR, SPINT1, GFRA1, SFPQ, CORO1B, ATP5F1C, STAP2, TMEM267, BCAS1, EPN3, ATP2A3, PPFIA3, TRAF5, CEP164, NEBL, SPAG4, PRC1, ATAD3A, TMEM158, EXOSC1, ESR1, SALL2, MX1, CNOT7, GRTP1, KRT18, DPP3, POLD1, WFDC2, TARBP1, CAD, CYB561, KRT7, GOLGA2, EPHB3, CCNB2, DGCR8, TJP3, TRA2A, HHAT, SDC1, ATP13A1, TRIP13, NUP62, RPS21, CABYR, LUC7L2, ADAM8, CHD7, RUSC1, POLR1B, INTS7, CCDC14, YARS1, PAWR, H2BC21, SPPL2B

Column: 12864_2016_3260_MOESM2_ESM.xls-GSE42568_UP_20160519_edited_t-Unnamed_4
Genes (1344): CCN5, CDKN2C, IFI16, PYGL, SLIT3, CXCL12, MAPK10, TMT1A, PLPP3, CDO1, AVPI1, CSN1S1, HBD, ROCK2, CLEC3B, TMEM47, LAMA2, STX11, KCTD12, CAT, COPG2, OSBPL1A, TTLL7, ALPK3, MDFIC, SHMT1, ABCA1, CIDEA, FNDC4, LILRB5, JHY, RELN, GYPC, FST, DHDDS, ALDOC, DAB2, BMPR1A, SCD, AADAC, BOK, VSIG4, EEA1, CUL5, COL6A1, SLC4A4, ZFAND5, PIK3CA, NINJ2, FMNL2, RND3, SEMA6D, PDE2A, ECM2, TKT, ATP5MG, SRPX2, MAST4, NRBF2, EIF1, GPC3, FBN1, ADK, PTPN21, SPTBN1, RAD23B, SH2B3, AKR1C2, STAB1, TSPAN4, CCL18, EPS15, ALDH4A1, ABHD6, LETMD1, AOC3, ABLIM1, MASP1, LIMS1, TYRO3, NOVA1, VEGFC, TIMP4, MSRB2, MARCO, ZDHHC4, CDC42EP2, DUSP14, EPB42, CHEK1, RAB32, TBC1D2B, NAALAD2, MPDZ, PIGP, PNRC1, SNCA, ACYP2, NFE2L2, MET, P2RY14, PDE7B, ACSL1, ADRB2, NTRK2, CIDEC, ADGRF5, NRP1, GULP1, ADGRL4, IDH1, DUSP3, STOM, IL1R2, NNAT, ACADM, VAMP4, RAB1A, TNFRSF21, UQCRFS1, VIM, BCAT1, EIF4EBP2, ANXA3, RHOBTB3, CAV1, AK2, DHRS7B, FGF13, CD200, QKI, NNMT, MMP19, ETFDH, DYNC2H1, TPST1, ADH1B, EMX2, SFRP1, GABARAPL1, LGALS1, BNIP2, MOCS1, SRPX, SPART, PCDH9, GLYAT, CXCL2, GIPC2, NRN1, ADI1, C1QA, ME1, SNN, QTMAN, NR3C2, YPEL5, AKAP12, FLI1, PPARG, PPP2R1B, NDRG2, BNIP3L, PLSCR4, THYN1, BMPER, TCEAL9, SEC63, MT1X, VLDLR, TPPP, TACC1, TNN, HSPB8, SPARCL1, MGLL, HOXA10, KIF1B, NAB1, COBLL1, FOLR2, PDK2, MMRN2, DAAM2, C6orf120, MANEA, TIMP3, SLC22A3, SAP18, TMEM126B, TLR4, NECTIN3, CHMP2B, PPP1R1A, ITGB1BP1, CTSC, SGCE, CCL2, CAMK2D, TNS3, CDC16, MBNL3, POLR2L, IRF8, SLIT2, PPP1CB, PRRG3, EEF1A1, AVEN, EPM2A, ACSL5, AUH, ROBO1, TEAD1, ADAMTS1, TNMD, PC, IRS2, CH25H, OPA1, LEPROT, ALDH3A2, FSTL1, YAP1, BCAP29, ALDH6A1, GTF2H1, POMP, MFAP4, RECK, ARL5A, TFPI, NAV3, NIPSNAP2, ATF3, HBB, CHL1, SLC30A4, MED28, NEK7, COX7C, HACD1, ARG2, SERPING1, RGS3, CSTA, STX8, TFE3, CAVIN3, PRPF18, MAP4, PKIG, TCEA2, FXYD6, AKR1C1, PROS1, STEAP1, BHMT2, SAV1, PDE8A, QDPR, KLF9, IRAK3, DCTN6, EDNRB, MT1M, DNAJB4, DCTD, CYB5R3, ACOX1, MLYCD, PCK1, GYS2, CES1, SWAP70, GAS1, ITGA7, KLHL21, ASPH, MAN1A2, MATN2, CLIC4, HSPA12A, NPR3, IRAG2, CRIM1, MXRA7, DCN, PLTP, NNT, MRPS6, CAPZA2, PCSK5, SLC35C1, WNT11, STON1, GRK5, TRIM2, NDUFS4, C1QB, ABHD14A, BST1, SLC19A3, ACSL4, THBD, SNX1, TGDS, SOCS2, CEBPD, CEBPG, TLR3, STX12, SEC23A, TEF, SNX5, TCF4, UVRAG, PPP2R5A, CCDC92, RASA3, FDX1, AGPAT2, PHGDH, MEF2C, CERT1, NDUFA6, LARP6, C7, PHACTR2, ECHDC3, CCL13, PLA2G2A, MLXIPL, DCUN1D4, MEOX2, ABCC6, PRELP, NCF2, PENK, HIBCH, DLC1, ANP32E, LIPA, ASPA, NPY5R, GPD1, CRYAB, ANGPTL4, GLUD2, PPP1R15A, PHYH, SUB1, LRP1B, FZD4, PIM1, EIF5, AGPS, SLC1A3, MBNL2, DAPK2, MPPED2, PRKD1, TMEM100, PDXK, COLEC12, LNPEP, DIXDC1, ARHGAP6, IL11RA, SEPTIN11, PER1, DLD, IL10RB, LHCGR, UBE3B, TANK, VTI1B, IGFBP6, CSDE1, FGL2, PTGER3, EIF1B, PDE11A, MID2, SNRK, CRY2, TNFAIP8, CPS1, PARVA, SOD2, ITFG1, MAPRE1, SEPTIN4, PCOLCE2, CSRP2, CD69, ALDH1A2, ID1, GPX3, PTPN14, OGN, PRG4, DTWD1, MSRA, SPON1, BCL2L2, ZMYM6, SELENOT, METAP2, IDH3A, ADAMTS9, MMP28, MITF, ALDH1A1, GYG2, SNTA1, COPS2, SASH1, S100A10, PELO, DNAJC8, HIGD1A, BCHE, CITED2, LAMB1, CUTC, HOXA5, ATP5PB, TYROBP, AXL, SYNE1, PTCH1, TF, SEPTIN8, DHRS12, FGFR1, NHLRC2, VAMP5, WBP4, SCML1, PPP3CB, PTGIS, UST, PSIP1, MAP2K1, HIGD1B, SNTB1, PDE3A, ANKRD46, ME3, SGPP1, PPARGC1A, GLUL, RBPMS, NCF4, GIMAP6, AIF1, ETFA, RDX, PRDX6, FOS, HOXB7, MORF4L1, DPT, COL4A1, MYL9, MYOM1, GMFG, MMD, SYNPO2, ADAMTS5, AKT3, IFNGR1, FOSB, NT5E, KIRREL1, SLC16A2, EMCN, PHLDA3, GIMAP4, PDGFRL, TOR1AIP1, ARHGAP5, RNF41, OLFML3, SUCLG2, HADHA, KLF11, S100A4, SRR, NQO2, CAB39L, ELL2, PDGFD, BRAF, DENND2A, HSPB7, GOLGA4, RNF130, CAV2, EML1, MPP1, MEST, ARHGEF4, AMOTL2, CTNNAL1, COPZ2, CFH, FADS1, WASF3, TPT1, ASAH1, PNPLA2, TMEM53, NFIB, DDT, ARHGAP24, F10, PLA2G5, CASP4, PDGFRA, PTCD2, TWIST1, PLPP1, LMBRD1, SCP2, AGTPBP1, MYCT1, CD209, DEFB1, AKAP7, PDZD2, NDRG1, MGST3, PTGDS, MME, CAVIN1, GEM, PPP1R16B, ALDH5A1, ATP6V1E1, BPNT2, GSTM5, KLF2, CREM, CCND2, NUDT6, TMED5, STARD13, OMD, TNXB, APOL6, HPGD, ALDH9A1, SPRY2, MAF, ABCC9, PTEN, C5AR1, PLAGL1, PALMD, CD302, RBM7, ZFHX4, MFAP5, MAN1A1, OLFML1, SLC2A3, ROBO4, TNS2, LIMA1, GPC6, KPNA3, TRHDE, GPI, RRAGD, LGMN, SDHAF3, FMOD, SAMHD1, BAG2, BCL2L13, CALM1, CD14, GALNT12, SGK2, CRADD, DEPP1, HADH, PGM1, GPX1, CPEB1, SMAD6, TSPAN7, BIN1, DDHD2, WTAP, RPP30, TGFBR3, RFX2, ARID5B, DBT, BAG4, UBL3, SAMD4A, FADS3, RWDD1, FEZ2, ITIH5, YIPF5, KCNJ8, F13A1, MAP3K5, CEBPA, LAMC1, CHST7, LAMP2, ENPEP, KCNIP2, ACAT1, SVEP1, MBNL1, RFTN1, NQO1, RAB11FIP2, PLCL2, CTH, NDUFS1, COX7A1, ZFAND1, F3, SYNPO, MAP3K8, PTGS2, IGF1, IFNAR1, RBMS3, LDAH, CLU, FDFT1, SPRY1, KCNJ5, GPRASP1, ABCD2, PDK4, SDCBP, RPS27L, BTG3, SNX3, KLF4, COLEC11, AZI2, CSPG4, SART1, PPM1A, RNASE1, METTL5, SUCLA2, SERPINF1, AHNAK, LRRN3, ANXA6, ERG, MCTP1, CAVIN2, HSPB6, PRNP, CZIB, LY96, DUSP6, PPID, GSTP1, ACAA2, SHOX2, CANX, CA4, CREG1, SLC31A2, ANXA1, HSD11B1, KLHL20, CRIPT, CD99, EPB41L2, HIKESHI, SNED1, ALAD, STAU2, CPE, GHR, RGS2, DENND4C, MECR, ATP8B4, RAP2A, ADM, STXBP1, PTGER4, APOB, MRPL2, HK2, ACO2, MAN1C1, ID4, GNAL, SIM1, RPLP2, GSDME, RASA1, RAB8B, TXNIP, HBS1L, PPP6C, ADGRA2, CMA1, CYBRD1, CCL4, MTMR10, ANK2, ZFYVE21, TNNT3, F8, ASS1, KCNA2, EVI5, RORA, CYB5R4, TMEM140, LDHB, SNX2, ABCA6, S100A1, ABHD5, MYOC, MAP1LC3C, TFPI2, GPX4, PDE3B, HGF, AKAP11, NUDT7, EIF2B3, SLC25A1, ACO1, PHKA2, REV3L, DIPK1A, TRDN, AKR1C3, ADH1A, ST13, CAST, TCF7L2, RGN, COPS8, NTAN1, GSN, GDPD5, PECAM1, RRAS, FLRT2, NDUFB5, LTBP4, CLEC2B, BICC1, AASS, REXO2, UBA2, SNX10, RCL1, TST, TUBB2A, SUCLG1, CD164, ITGAE, IL15RA, OSGIN2, TNIP1, EPB41L4B, NCOA4, RUNX1T1, RBP4, NIPSNAP3B, CLDN5, CRYL1, SATB1, GLUD1, CD58, ADAMTS3, GAS7, OSR2, FTL, DHRS9, PGCKA1, SOCS5, GAB2, RNF11, ANXA2, COL15A1, CYP26B1, ADAMTSL3, PDHA1, ELAC1, PTPN11, NLGN1, NUBPL, ADGRG2, LEP, ST3GAL6, STAT5B, PPA1, PLD1, ANAPC10, CHCHD3, PTX3, CORO2B, TIPARP, PDE4DIP, SLC16A1, JRKL, GLRX, RNF141, NPR2, IFRD1, PECR, CD34, MS4A4A, S100B, TLN1, ITCH, RCBTB2, PRKD3, NR4A3, LONRF1, ECHS1, LEPR, PEPD, APBB1IP, EHBP1, VEGFD, GALT, LPIN1, ADIPOQ, RDH5, CDKN2B, KCNAB1, CDC73, PRR5, TM7SF2, ECH1, TRIM68, NCK1, SLC66A3, UCHL3, HSDL2, ARMCX1, HBP1, CGRRF1, CCL8, MAB21L1, SGCG, EPB41L3, CLCN4, SEMA3A, JAM2, MARK1, PCYOX1, ITM2A, CPA3, ZBTB24, PGRMC2, CRYZL1, CCDC69, DDX6, CYP2U1, PRKCA, FNDC3B, RPS6KA3, HSPB2, EHHADH, TNFSF8, JUN, GABRE, ADAMTS2, MCL1, PLOD2, C6, VEGFB, SORBS1, GRK3, USP53, HTR2B, TBX5, CREB5, TMOD1, VWF, SKAP2, PIK3R1, MAN2A2, SLC25A20, BMP2, PIAS2, LAMA4, RNF125, ARL2, RHOQ, CEP68, RETSAT, ATP5PO, PDE8B, DPYD, LACTB2, MAP1B, DNASE1L3, PTPN4, CTSS, GCLC, CTSG, DAAM1, SLC7A10, MT1F, SAA4, RGL1, EFEMP2, EMP3, CPM, PEX19, TCF7L1, ITSN1, LPL, MEIS2, GFPT2, PLP1, CYB5B, COL14A1, EFEMP1, CA3, THRB, APOLD1, RPS20, FCGR2A, RARRES2, PLEKHG6, ZFP36, ZBTB16, FCER1A, OXCT1, CYRIA, FGF1, CIB2, FBLN5, TK2, C1orf54, GNAQ, HP, TMEM135, NDUFAF1, RNASE4, MBD2, LIPT1, SDHB, CCN1, CLN5, LRP1, MCCC1, DPYSL2, FGF2, SEMA3G, ANXA5, HRH1, ADGRL2, NR3C1, C1QTNF1, PGRMC1, DECR1, ARHGAP28, SIRPA, SDHD, WASHC3, CLDND1, ACADL, GIMAP5, STAT5A, FMO2, PTGFR, NPR1, ODC1, ABCA8, PIR, NFIL3, ATP1A2, C3AR1, CFLAR, CAMK1, DPP4, COMMD10, ENPP2, RAP1A, LGR4, UQCRC2, RSL1D1, HOXA7, TSPAN6, RRAS2, CLDN11, GNG11, SMARCA2, MTHFD1, NAALADL1, ALG9, CD163, CCDC28A, SIDT2, OPTN, CYP39A1, NID2, RPL23, PINK1, ZNF22, NTRK3, GNAI1, ATP11B, SYDE1, COL4A2, FAM76A, PJA1, DIP2C, RNF13, POPDC3, SPARC, HEBP2, SYN2, POP5, LSM6, FRMD4A, PER3, ABLIM3, UTRN, MYH1, OSTM1, WWC2, RTN3, PROCR, MRPL46, THBS1, CNBP, NDN, POLI, CEP63, SH3GLB1, ADD3, EHD2, CCNH, GTF2E2, CFD, NDFIP1, CSF1R, CACNA2D1, NMB, ABCA5, DUSP22, EGR3, SGCD, PDZRN3, PELI2, FNTA, PFKFB3, SNTB2, RRAGC, ITGB1, CXCL14, ABI3BP, LONRF3, ROCK1, LIPE, FGD2, ANGPTL2, GBE1, DHRS3, EBF2, PTPRM, SLC9A6, IL1R1, TEK, BMPR2, VGLL3, APIP, USP25, MRAS, RXRA, SDC2, ATP5MC3, GUCY1A2, MYCBP2, TSPAN3, PPARA, RASSF3, RHOA, GHITM, ANKRD40, RIOK3, ESD, GDF10, FMO3, VAMP3, LOX, LAIR1, SSPN, ALDH2, FOXN2, PYGM, PKD2, UBE2D1, EXOC5, GATD3, MAGI2, SPSB1, BANK1, BDH2, IL6R, KL, PPM1B, GLIPR1, CDKN1C, PFKFB1, PGD, KCNB1, CDON, ZNF423, ATP2B4, AGTR1, SAR1A, ANGPT1, MLX, MT1H, FYN, KCTD9, LDB2, G0S2, ETFB, CD36, ADH5, STX7, FBXL5, LMOD1, CLIC2, PRRG1, TLE1, SLC25A16, CREBL2, MRPL19, MAOB, LIFR, HABP4, HACD2, FBXW7, HOXA3, SIRT1, DNAJB9, MDH1, SGCB, KPNA4, EFNA5, DMD, CNKSR2, EMILIN2, CDH5, EPHA3, DCBLD2, KLF15, PCCA, DDR2, CLIC5, BTD, TMBIM1, HLF, EPHX1, UBE2D4, SOD3, PSMA2, MBIP, SHC3, ADA, AQP7, C1orf115, HAS1, UGP2, ARHGEF6, CALB2, VPS53, CRTAP, CR1, PMP22, ZNF277, MEIS1, MAP3K20, MYO1C, FAT4, UCHL1, HDDC2, HBEGF, DNAJC15, DOCK6, MRPS15, SSB, JAK1, CLEC10A, SMAD9, UBE2G1, LMO2, ACTR1A, TPST2, SEC14L1, WASHC4, EPAS1, SNCG, CPVL, PLS3, OGFRL1, TLN2, RNF14, DIAPH2, ZFPM2, LHFPL6, EPB41L1, SP100, FASN, PLN, NMT2, CORO1C, FBLN2, BCKDHB, RAB6B, FABP4, TGFBR2, FXYD1, TRIOBP, GCLM, FMO1, FCGR2B, B4GALT6, AKR1B1, STXBP6, PIK3CG, RABGAP1L, ACACB, FEZ1, PSAT1, GSTM4, PTPRG, ALDH1L1, MOCS2, MCAM, HIBADH, GATA6, RIDA, ZFP36L2, RBMS2, RGS17, CKB, PGM5, PALM, ERCC8, TNS1, ADRA2A, ADRB1, AOX1, PSME3, PLA2G4A, EMP1, ECHDC1, GLRB, THBS4, USP15, PHLDB1, DMAC2L, TUBB6, MSX1, STS, PHF10, MS4A6A, CKMT2, PDE1A, CHRDL1, UBE2E3, CS, CCPG1, DBI, IL10RA, IL6, GTPBP8, EPS8, HNMT, MARCHF2, MEOX1, CD93, HAS2, TBC1D4, FHL1, TAF9, SERINC1, MAOA, TSPAN8, APOD, CASQ2, SH3BP5, ARHGAP10, BBS7, GSPT2, CALCRL, ACADS, TXNL1, ZDHHC3, EGFL6, SLC16A7, SORT1, CAPN6, BNIP3, PRKAR2B, PEMT, MAFF, COPS4, RASSF4, CDC37L1, EGFR, DLAT, PRDX3, S100A6, ICAM2, FAM107A, IRS1, CD248, BCL6, POLR2E, FBLN1, MAP1LC3B, EGR1, CCNG1, STK17B, CD28, SLC5A3, FKBP5, NR1H3, EGR2
